Paper: PMC10963785
Source: Rummagene, which extracts columns of genes from supplementary tables. Genes are given as human symbols even where the study used another organism, and not in the table's order.

Column: 41598_2024_57096_MOESM2_ESM.xlsx-Table_S1_2-Unnamed_1
Genes (1503): AASS, ABCB7, ABCB8, ABCE1, ABHD10, ABHD11, ABHD14B, ABHD16A, ABHD2, ACAA1, ACAA2, ACAD10, ACAD9, ACADL, ACADM, ACADS, ACADVL, ACAT1, ACE, ACLY, ACO2, ACOT13, ACOT7, ACR, ACRBP, ACRV1, ACSBG2, ACSL1, ACSL3, ACSL4, ACSL6, ACSM1, ACSS1, ACTBL2, ACTC1, ACTG1, ACTL10, ACTL7A, ACTL9, ACTN4, ACTR1A, ACTR2, ACTR3, ACTRT1, ACTRT2, ACTRT3, ADAM2, ADAM30, ADAM32, ADAM8, ADGB, ADGRG6, ADH4, ADIRF, AFG1L, AFG3L2, AGPS, AHCY, AHNAK, AHSG, AIF1L, AK1, AK2, AK3, AK7, AK8, AK9, AKAP3, AKAP4, ALB, ALDH18A1, ALDH1A1, ALDH1L1, ALDH2, ALDH3A2, ALDH3B1, ALDH4A1, ALDH5A1, ALDH7A1, ALDH9A1, ALDOA, ALDOC, ALMS1, ALOX15B, ALYREF, AMBP, ANGEL2, ANKEF1, ANKRD22, ANPEP, ANTXRL, ANXA1, ANXA11, ANXA2, ANXA3, ANXA4, ANXA5, ANXA7, ANXA9, AP1B1, AP2M1, AP2S1, APCS, APOA1, APOB, APOD, APOO, AQP7, ARF3, ARF4, ARF6, ARG1, ARG2, ARHGDIA, ARHGEF6, ARIH2, ARL1, ARL3, ARL8B, ARL9, ARMC12, ARMC3, ARPC1A, ARPC2, ARPC3, ARPC4, ARPC5, ARPC5L, ARSA, ARSF, ART1, ART3, ASPH, ASPRV1, ASRGL1, ATL3, ATOX1, ATP1A1, ATP1A4, ATP1B3, ATP2A2, ATP2B4, ATP5F1A, ATP5F1B, ATP5F1C, ATP5F1D, ATP5IF1, ATP5MF, ATP5MG, ATP5MJ, ATP5PB, ATP5PD, ATP5PF, ATP5PO, ATP6AP2, ATP6V1A, ATP6V1B2, ATP6V1E1, ATP6V1E2, ATP6V1G1, ATP6V1H, ATP8B3, ATPAF2, AUH, AWAT2, AZGP1, B2M, B4GALNT2, B4GALT1, BAG5, BANF1, BANF2, BCAP31, BCL2L14, BCS1L, BDH1, BHMT, BLMH, BLVRB, BOLA3, BPI, BPNT1, BSG, C1QBP, C1orf56, C3, C4A, C9, CABYR, CADM4, CALM2, CALR, CAMK4, CAND1, CANX, CAP1, CAPG, CAPN1, CAPN2, CAPNS1, CAPNS2, CAPZA1, CAPZA3, CAPZB, CARHSP1, CARS2, CAST, CAT, CATIP, CBR3, CBR4, CBS, CBY2, CCDC116, CCDC136, CCDC159, CCDC183, CCDC188, CCDC27, CCDC39, CCDC42, CCDC63, CCDC81, CCDC90B, CCIN, CCL28, CCT2, CCT3, CCT4, CCT5, CCT6A, CCT6B, CCT7, CCT8, CCT8L2, CD14, CD46, CD59, CD63, CD81, CDC34, CDC37, CDC42, CDC50A, CDH1, CDSN, CENPA, CEP135, CES1, CES5A, CETN1, CFAP107, CFAP126, CFAP141, CFAP144, CFAP161, CFAP184, CFAP20, CFAP206, CFAP210, CFAP251, CFAP276, CFAP44, CFAP45, CFAP47, CFAP52, CFAP53, CFAP57, CFAP58, CFAP65, CFAP70, CFAP77, CFAP91, CFAP95, CFL1, CHCHD3, CHCHD6, CHDH, CHID1, CIMAP1A, CIMAP1B, CIMAP1C, CIMIP2A, CIMIP2C, CISD1, CISD3, CKAP4, CKB, CKMT1A, CLIC1, CLIC4, CLINT1, CLMN, CLPB, CLPP, CLSTN1, CLTC, CLU, CLXN, CLYBL, CMBL, CMPK2, CMTM2, CNDP2, COASY, COMT, COPA, COPB1, COPS8, COX5A, COX5B, COX6B2, COXFA4L3, CPB2, CPD, CPM, CPN1, CPNE3, CPPED1, CPT1A, CPT1B, CPT2, CPVL, CRABP2, CRAT, CRISP1, CRISP2, CRYGN, CRYL1, CSNK1A1, CSNK1G2, CSNK2A1, CSNK2A2, CSNK2B, CST3, CST6, CST7, CT83, CTH, CTNNA1, CTSA, CTSB, CTSD, CTSF, CTSS, CTSV, CTSW, CUL3, CUTC, CYB5D1, CYB5R2, CYFIP2, CYLC1, CYLC2, CYP4F22, CYP51A1, CYSRT1, D2HGDH, DARS1, DBI, DCDC2C, DCST2, DCTN1, DCTN2, DDOST, DDX17, DDX39A, DDX3X, DDX53, DECR1, DEFB107B, DEFB109B, DEFB116, DEFB129, DERL1, DGUOK, DHCR24, DHRS1, DHRS7B, DIABLO, DLAT, DLD, DLST, DMBT1, DNAH1, DNAH10, DNAH12, DNAH14, DNAH17, DNAH2, DNAH3, DNAH6, DNAH7, DNAH8, DNAI1, DNAI2, DNAI3, DNAI4, DNAJA2, DNAJA3, DNAJA4, DNAJB13, DNAJB4, DNAJB8, DNAJC11, DNAJC3, DNAL1, DNAL4, DNALI1, DNASE1, DNASE1L1, DNASE1L3, DPEP2, DPEP3, DPY19L2, DPY30, DRC1, DRC10, DRC11L, DRC3, DRC4, DRC7, DRC9, DSC1, DSC2, DSG1, DUSP21, DYNC1H1, DYNLL1, DYNLL2, DYNLRB2, DYNLT1, DYNLT2, ECH1, ECI1, ECM1, EEF1A1, EEF1B2, EEF1D, EEF1G, EEF2, EFCAB10, EFCAB14, EFCAB3, EFCAB5, EFCAB6, EFEMP1, EFHB, EFHC1, EFHC2, EFHD2, EFR3A, EHD1, EHD3, EHHADH, EIF1AX, EIF4A1, EIF4A2, EIF5A, ELAPOR1, ELOB, ELOC, ELSPBP1, EMP2, ENKUR, ENO1, ENO3, ENPP3, ENTPD1, EPHX1, EPPK1, EPS8L1, EQTN, ERG28, ERLIN2, ERP29, ERP44, ESM1, ESPN, ETFA, ETFB, ETFDH, ETHE1, EVPL, EZR, F3, FAAH, FABP12, FABP5, FADS6, FAHD2A, FAM170B, FAM187A, FAM221A, FAM221B, FAM24B, FAM25A, FASN, FDX2, FDXR, FECH, FH, FHL1, FKBP2, FKBP4, FLNB, FMC1, FMO2, FN1, FNDC8, FSCB, FSCN3, FSD1L, FSIP2, FTH1, FTL, FTMT, FUCA1, FUNDC2, G6PC3, G6PD, GAL3ST4, GALNT6, GANAB, GAPDH, GAPDHS, GARIN1A, GARIN2, GARIN3, GARIN5A, GARIN5B, GARS1, GATD3, GBA1, GC, GCLM, GDE1, GDI1, GDI2, GDPD3, GFER, GFPT1, GFUS, GHITM, GK, GK2, GLB1L, GLG1, GLIPR1L1, GLIPR1L2, GLO1, GLOD4, GLRX3, GLRX5, GLUD1, GLUL, GLYCTK, GMDS, GNAI3, GNB1, GNB2, GNG12, GNPAT, GOT1, GOT2, GP2, GPC2, GPC4, GPD1L, GPD2, GPI, GPRC5A, GPT, GPX1, GPX2, GPX3, GPX4, GPX5, GRN, GRPEL1, GSK3A, GSN, GSR, GSTM3, GSTP1, GSTZ1, GUSB, GZMK, H1-2, H1-5, H2AC20, H2AC25, H2BC1, HACD3, HACL2, HADH, HADHA, HADHB, HAGH, HDHD2, HDLBP, HEBP1, HEXB, HIBADH, HIBCH, HINT1, HINT2, HIP1, HK1, HK2, HMGB4, HMGCL, HMOX2, HNRNPA2B1, HNRNPAB, HNRNPF, HNRNPK, HNRNPM, HNRNPU, HNRNPUL2, HPCAL1, HRAS, HSCB, HSD11B1, HSD17B10, HSD17B12, HSD17B4, HSD17B8, HSDL1, HSDL2, HSP90AA1, HSP90AB1, HSP90B1, HSPA13, HSPA1L, HSPA2, HSPA4L, HSPA5, HSPA8, HSPA9, HSPB1, HSPB9, HSPD1, HSPE1, HTATIP2, HTD2, HYDIN, HYOU1, IARS2, IDE, IDH1, IDH2, IDH3A, IDH3B, IDH3G, IDI1, IGBP1, IGFBP5, IGFBP6, IGFBP7, IL1RN, IL4I1, IMMT, IMPA1, INF2, INPP5A, IPO5, IQCF1, IQCN, IQGAP1, IQGAP2, IQUB, ISCA2, ISCU, ISG15, ISOC2, IST1, ISYNA1, ITM2B, IVD, IVL, IZUMO1, IZUMO2, IZUMO3, IZUMO4, JCHAIN, JUP, KARS1, KCNU1, KGD4, KIF9, KLHL10, KLK1, KLK10, KLK11, KLK14, KPNB1, KRT1, KRT10, KRT15, KRT18, KRT19, KRT23, KRT27, KRT28, KRT4, KRT5, KRT7, KRT71, KRT72, KRT77, KRT78, KRT79, KRT8, KRT80, KRT9, KRTDAP, L2HGDH, LAMB4, LAMP1, LANCL1, LAP3, LCLAT1, LCN12, LCNL1, LCP1, LDHA, LEMD1, LETM1, LGALS3, LGALS3BP, LIG3, LIN7B, LIPE, LIPG, LIPI, LITAFD, LMAN2, LMNA, LMNB1, LMO7, LONP1, LPCAT3, LPO, LRGUK, LRPAP1, LRRC18, LRRC23, LRRC57, LRRC59, LRRC71, LRRCC1, LTF, LUZP2, LY6E, LY6G5B, LY6G6C, LYPD2, LYPD4, LYPLA1, LYRM4, LYZL4, LYZL6, MAB21L4, MACROD1, MACROH2A1, MAL2, MAN2A1, MAN2B1, MAN2C1, MAOB, MARCHF10, MARCHF5, MARS2, MATN1, MATN4, MBL2, MBOAT7, MCCC1, MCCC2, MCEE, MCM6, MCU, MDH1, MDH2, ME1, ME2, MECR, MFGE8, MICOS10, MICOS13, MINPP1, MIX23, MLF1, MLYCD, MMAA, MMEL1, MMP7, MMUT, MNS1, MOGAT3, MORN3, MPC1, MPC2, MPDU1, MPI, MPV17, MROH2B, MRPL12, MS4A14, MT-ATP6, MT-ATP8, MT-CO2, MT-CYB, MT-ND4, MT-ND5, MTCH1, MTCH2, MTHFD1, MTRES1, MUC1, MUC13, MUC4, MUC7, MYG1, MYH14, MYH9, MYL3, MYL6, MYO1D, MYO6, NAALAD2, NACA, NAGA, NANS, NAP1L1, NAPA, NARS2, NAXD, NAXE, NCCRP1, NCLN, NCSTN, NDRG2, NDRG3, NDUFA10, NDUFA11, NDUFA12, NDUFA13, NDUFA2, NDUFA5, NDUFA6, NDUFA7, NDUFA8, NDUFA9, NDUFAB1, NDUFB1, NDUFB10, NDUFB11, NDUFB3, NDUFB4, NDUFB5, NDUFB6, NDUFB7, NDUFB8, NDUFB9, NDUFC2, NDUFS1, NDUFS2, NDUFS3, NDUFS4, NDUFS5, NDUFS6, NDUFS7, NDUFS8, NDUFV1, NDUFV2, NDUFV3, NFS1, NFU1, NGLY1, NHERF1, NIBAN2, NIF3L1, NIPSNAP1, NIPSNAP2, NIPSNAP3A, NIT1, NIT2, NME1, NME2, NME4, NME5, NME7, NME8, NNT, NPC2, NPEPPS, NPLOC4, NPTN, NQO1, NRDC, NSF, NT5C1B, NT5E, NT5M, NUCB1, NUCB2, NUDT9, NUP155, NUP210L, NUP54, NUP93, NUTF2, OAS1, OAT, OAZ3, ODAD2, ODAD3, ODAD4, ODF1, ODF2, OGDH, OGDHL, OPA3, OPLAH, OTOGL, OTUB1, OXCT1, OXSM, P4HB, PABPC1, PACRG, PADI1, PADI3, PAFAH2, PAICS, PAK2, PAM, PARK7, PC, PCBP1, PCMT1, PCSK5, PCYOX1, PCYT2, PDCD6, PDE11A, PDE6D, PDHA1, PDHA2, PDHB, PDHX, PDIA3, PDIA4, PDIA6, PDK2, PDK3, PDLIM1, PDLIM2, PDP1, PDXK, PDZD9, PEBP1, PEBP4, PEPD, PEX11G, PFKL, PFKM, PFN1, PFN3, PGAM1, PGAM2, PGAM5, PGD, PGK1, PGK2, PGLS, PGM2, PGRMC1, PGRMC2, PGS1, PHB2, PHOSPHO1, PHYH, PI3, PIGR, PIGT, PITPNA, PITRM1, PKD2L2, PKM, PKP1, PKP3, PLA2G4E, PLBD1, PLBD2, PLCZ1, PLEC, PLIN3, PLOD3, PLP2, PLPP1, PLS3, PMFBP1, PMPCA, PMPCB, PNMT, POC1B, POF1B, POR, POSTN, PPA1, PPA2, PPEF1, PPIA, PPIB, PPIF, PPIL6, PPL, PPM1A, PPP1CB, PPP1CC, PPP1R7, PPP2R1A, PPP3CC, PPP6C, PRAP1, PRCP, PRDX1, PRDX3, PRDX4, PRDX5, PRDX6, PRG4, PRKACA, PRKAR1A, PRKAR2A, PRKCSH, PRM1, PRM2, PRNP, PROCA1, PROM2, PRPS1, PRPS1L1, PRPS2, PRPSAP2, PRR30, PRSS22, PRSS54, PRSS55, PRSS8, PSCA, PSMA1, PSMA2, PSMA3, PSMA4, PSMA5, PSMA6, PSMA7, PSMA8, PSMB1, PSMB2, PSMB3, PSMB4, PSMB5, PSMB6, PSMB7, PSMC1, PSMC2, PSMC3, PSMC4, PSMC5, PSMC6, PSMD1, PSMD11, PSMD12, PSMD13, PSMD14, PSMD2, PSMD3, PSMD4, PSMD6, PSMD7, PSMD8, PSME1, PSME4, PSMF1, PSMG2, PSPH, PTBP1, PTBP2, PTCHD3, PTGDS, PTGES3, PTPA, PTPMT1, PXYLP1, PYCR2, PYCR3, QSOX1, RAB10, RAB11B, RAB14, RAB18, RAB1A, RAB21, RAB2A, RAB2B, RAB33B, RAB3D, RAB4B, RAB5B, RAB6A, RAB7A, RAC1, RACK1, RALA, RAN, RANBP17, RANGAP1, RAP1B, RAP2A, RARRES1, RCN1, RDH11, RDH12, REEP5, REEP6, REXO2, RGS22, RHCG, RHOA, RHOC, RIBC2, RIDA, RMDN1, RNASE10, RNASE12, RNASE13, RNF138, RNH1, RNPEP, ROPN1, ROPN1L, RPIA, RPL10L, RPL12, RPL13, RPL14, RPL17, RPL18, RPL21, RPL22, RPL26, RPL27, RPL27A, RPL30, RPL4, RPL5, RPL6, RPL7, RPL7A, RPL8, RPL9, RPLP0, RPLP1, RPLP2, RPN1, RPN2, RPS10, RPS11, RPS13, RPS15A, RPS16, RPS17, RPS18, RPS19, RPS2, RPS21, RPS25, RPS26, RPS3, RPS3A, RPS6, RPS7, RPS8, RPS9, RPSA, RPTN, RSPH1, RSPH14, RSPH3, RSPH6A, RSPH9, RTN3, RTN4, S100A11, S100A12, S100A16, S100A2, S100A6, S100A8, S100A9, SAMM50, SAR1A, SAR1B, SAXO1, SAXO4, SCAMP2, SCCPDH, SCD, SCEL, SCGB2A2, SCO1, SCP2, SDHA, SDHB, SDHC, SDHD, SDR39U1, SEC11A, SEC14L2, SEC22B, SEC31A, SELENOF, SELENOI, SEPTIN10, SEPTIN12, SEPTIN2, SEPTIN4, SEPTIN5, SEPTIN7, SERPINA1, SERPINB1, SERPINB10, SERPINB2, SERPINB5, SERPINB6, SERPINC1, SERPINE2, SERPINF2, SFN, SFPQ, SFRP2, SGPL1, SH3BGRL3, SH3GLB1, SIGLECL1, SIL1, SIRT5, SLC25A1, SLC25A10, SLC25A11, SLC25A12, SLC25A19, SLC25A2, SLC25A20, SLC25A21, SLC25A27, SLC25A3, SLC25A31, SLC25A32, SLC25A4, SLC25A46, SLC25A5, SLC25A6, SLC26A4, SLC26A8, SLC2A12, SLC2A3, SLC44A2, SLC46A2, SLC75A1, SLC9B1, SLCO1B3, SLK, SLPI, SMPDL3B, SND1, SNRPD1, SOAT1, SOD1, SOD2, SORT1, SPA17, SPACA1, SPACA3, SPACA4, SPACA6, SPACA9, SPAG11B, SPAG16, SPAG17, SPAG6, SPAG8, SPAM1, SPARC, SPATA18, SPATA19, SPATA20, SPATA31F1, SPATA31F3, SPATA32, SPATA6, SPATC1, SPCS1, SPCS2, SPCS3, SPEF2, SPEM1, SPEM2, SPEM3, SPESP1, SPINK1, SPINK13, SPINK2, SPINT4, SPMAP2, SPMAP2L, SPMIP1, SPMIP10, SPMIP7, SPMIP9, SPPL2A, SPTAN1, SPTBN1, SPTBN2, SQOR, SRI, SRR, SSBP1, SSMEM1, SSR4, ST6GAL1, STAT1, STBD1, STING1, STOM, STOML2, STPG4, STT3A, STX12, STX2, STX3, STX7, STXBP2, SUCLA2, SUCLG1, SUGT1, SUN5, SURF4, SYNGR2, SYNGR4, SYNJ2BP, SYPL1, TACSTD2, TAGLN2, TALDO1, TBC1D21, TBCD, TBCE, TCN1, TCN2, TCP1, TECR, TEKT1, TEKT2, TEKT3, TEKT4, TEKT5, TEKTL1, TEX101, TEX29, TEX50, TEX51, TEX55, TFAM, TFPI, TFRC, TGM1, TGM2, TGM3, THBS1, THEM4, THNSL1, TIMCC, TIMM44, TIMM50, TIMP3, TKT, TM9SF2, TMCO1, TMCO2, TMED10, TMED2, TMED7, TMED9, TMEM11, TMEM135, TMEM14C, TMEM190, TMEM205, TMEM210, TMEM38B, TMEM43, TMEM65, TMEM81, TMEM89, TMX3, TNFAIP2, TOM1, TOMM20L, TOMM34, TOMM40, TPD52, TPI1, TPM1, TPM2, TPM3, TPPP2, TPT1, TRAP1, TRAPPC3, TRAPPC6B, TRIM25, TRIM29, TRIM42, TRIP13, TSBP1, TSFM, TSGA10, TSN, TSPAN8, TSPO, TSSK1B, TSSK2, TSSK4, TSSK6, TST, TTR, TUBA3D, TUBA4A, TUBA8, TUBB, TUBB2A, TUBB4A, TUBB4B, TUFM, TWF1, TXN, TXN2, TXNDC5, TXNDC8, TXNL1, TXNRD2, UBA1, UBA52, UBA6, UBE2D2, UBE2L3, UBXN11, UBXN6, UCHL3, UGGT1, UGP2, UMOD, UPP1, UQCR10, UQCRC1, USP7, VAMP3, VAPA, VAPB, VAT1, VCL, VCP, VDAC1, VDAC2, VDAC3, VPS29, VRK3, VWA5A, WARS1, WBP2NL, WDR1, WDR64, WDR77, WFDC2, WFDC9, XDH, YOD1, YWHAB, YWHAE, YWHAG, YWHAQ, YWHAZ, ZAN, ZC2HC1B, ZG16B, ZNF185, ZPBP2

Column: 41598_2024_57096_MOESM4_ESM.xlsx-Table_S3_2-Unnamed_2
Genes (202): ABCC2, ABRAXAS1, ACKR3, ACSM4, ACVR1, ADAMTS5, ADAMTSL3, ADCY9, ALPK2, ANKRD35, ARHGAP20, ARSG, BAAT, BBOF1, BCL9, BRCA1, BRPF1, CCR1, CCR3, CCR5, CCR7, CDC6, CDYL, CHD2, CHD7, CHRM3, CHST2, CKAP2L, CKAP4, CLP1, DAPK1, DCLK1, DCLK3, DDI2, DIRAS2, DNAH7, DNAJA1, DRC5, DROSHA, DTL, DUSP10, ECM2, ELK3, ELOA, ELOC, EMILIN2, EPHA4, ERAL1, ERRFI1, EXOC4, FAM135B, FAM186A, FAM193B, FCF1, FEN1, FHOD3, FICD, FREM2, FRMD4B, GFOD1, GHSR, GMNC, GPATCH2L, GPSM2, GRK7, HHIPL2, HIVEP1, HNRNPA1, HSPA14, HSPD1, IDH3B, IFNA5, IGSF3, INTS2, KCNB2, KCNJ3, KCNK12, KCNS1, KCTD21, KIAA0232, KIF14, KIZ, KLHL38, KPNA6, LARP4, LNX1, LNX2, LPO, LRBA, MARVELD2, MECOM, MIB1, MMUT, MRPL44, MYC, MYCT1, MYO18A, MYT1L, NCOA3, NEURL1B, NFE2, NOCT, NPR3, NPTN, NR0B1, NRBF2, NUCB1, OAS3, OR13A1, OR2B11, OR4C5, OR51E1, OR5B21, PADI1, PANX1, PCDH1, PCDH12, PCDHGA5, PDGFRL, PHF7, PIGR, PKD2, PLAG1, PLEKHG1, PPM1A, PPRC1, PPTC7, PRDM2, PRRC2B, PTPRZ1, PTX3, PXDNL, RASA1, RBBP4, RBM33, RDH10, REL, RHOG, RIC1, RIPOR2, RNF152, RPL32, RPLP1, RUBCN, SEMA3E, SEMA6A, SERPINB8, SERPINC1, SH3TC2, SIX4, SLC22A5, SLC35A4, SLC3A2, SLC61A1, SLITRK3, SLITRK4, SNX33, SORBS1, SOSTDC1, SPAM1, SPRY4, SRPK1, SRRM2, SUSD1, SYDE2, TANC2, TAS2R3, TBCC, TCF20, TENM3, THBS1, TNFAIP3, TNRC6C, TNXB, TOGARAM2, TRAPPC12, TRIM68, TTI1, TTLL4, UBE2E3, USP15, USP44, UTP18, VPS29, WWP1, ZBTB37, ZC3HAV1, ZDHHC23, ZFAT, ZNF142, ZNF281, ZNF485, ZNF541, ZNF583, ZNF608, ZNF662, ZNF711, ZNF804A, ZNF830, ZNF879, ZSCAN31, ZSWIM8

Column: 41598_2024_57096_MOESM4_ESM.xlsx-Table_S3_3-Unnamed_2
Genes (181): ABT1, ADAMTS3, ADPRM, AHI1, AHNAK, ALDH7A1, ALPK2, ANK2, ANXA8, AP1G2, ARFGEF2, ARL11, ATRN, BARX2, BEST3, BLNK, BLOC1S1, C1QC, CALR, CASP7, CD164, CD28, CDK5RAP3, CDK6, CHD3, CHIC1, CHMP2A, CHRM5, CIMAP1C, CKLF, CRABP2, CRAT, CRY2, CTDNEP1, CTSH, CWC25, CYB5A, CYFIP2, DAG1, DCC, DCHS2, DDX27, DEGS1, DKKL1, DLD, DLK2, DNAJB1, DNAJC22, DPYSL5, DZANK1, EFHD1, EIF3F, EIF3H, ERCC1, ERRFI1, ESF1, FARP1, FAU, FEZ1, FLII, GATAD2B, GCNT1, GDI2, GNAS, GPN3, GPR101, GPR141, GRAMD1B, HADHA, HGSNAT, HSD17B7, HYAL2, IFI30, IFNGR2, IGFLR1, INSM1, ISG20, KIAA0513, KIAA1549L, KRT35, KRT36, LAMTOR2, LCAT, LIN37, LMO7, LRCH1, LRRTM3, MACROH2A1, MAGED2, MAP1LC3C, MAP7D1, MFGE8, MMS19, MPO, MPZL2, MRPL57, MSH5, MTAP, MTHFS, MTX2, NCK1, NCK2, NDUFA8, NEUROD1, NGF, NOTCH3, NXF3, OR1A1, OR4C5, OR51F1, OR51G1, OR52B4, OR8H3, OTUD6A, OXCT1, PAK1, PARP6, PDE1C, PDIA6, PEX2, PIK3R3, PKD2L1, PLEKHG1, POLR2A, POLR3A, PSME1, PTK2, PTPRQ, QRICH2, RABAC1, RPL8, RPS6KA1, RPS7, RTF1, RTN3, SIRAL2, SLC17A5, SLC25A37, SLC60A2, SLC6A9, SMPD2, SMS, SNRPD2, SNX5, SRP19, SRSF9, SSC4D, SSTR4, STOM, STXBP1, SUPT5H, SUV39H2, TAF1B, TARS3, TKT, TLE4, TMC2, TMEM139, TMEM94, TMPRSS4, TOPAZ1, TRERF1, TRIM6, TRPC4, TSPAN31, TXNDC15, UBE3C, UPP1, VAX2, VPS41, VSTM4, VTI1A, WIPI1, XPO7, YAF2, YME1L1, ZBTB14, ZFAND5, ZNF624, ZNF705A, ZSCAN2

Column: 41598_2024_57096_MOESM4_ESM.xlsx-Table_S3_4-Unnamed_2
Genes (180): ACSS2, AGPAT1, AIFM1, ALDH1L1, ALG3, ANKRD35, APBA1, ARAP2, ARHGAP20, ARHGEF10L, ARHGEF18, ATP6V1F, ATRAID, BNC1, BTG2, C1QC, CACNA2D4, CASP7, CDK5RAP3, CHMP5, CLDN18, CLIC1, COPS6, COX4I1, COXFA4, CRABP2, CREBZF, CRY2, CTDNEP1, DDX27, DENND2C, DHRSX, DLD, DNAH7, DRC4, DTL, DZANK1, ECM2, EIF3F, ENTPD3, EPHB3, EPS15L1, EXOSC7, FADS3, FAM167B, FAM50B, FBP1, FIGNL2, FNBP1, FREM1, FSTL5, FYTTD1, GDI2, GMNC, GP5, GPR101, GPR107, GRN, H4C6, HDAC6, HHIPL2, HLA-B, HOOK2, HPDL, ICE1, IFI30, IFT172, IL23A, INPP5K, INTS2, JARID2, JOSD2, KCNB2, KCNC1, KCNF1, KCNJ3, KCNQ3, KIAA0513, KIF14, KPNA2, KRT36, LGMN, LIN37, LRCH1, MAGEL2, MAN2C1, MAP1LC3C, ME1, MECOM, MED28, MEI1, MGAT4B, MPDZ, MRPL23, MTHFD2, MTX1, MYBL2, NCR3LG1, NDUFA8, NDUFS2, NELFE, NEU4, NOCT, NOTCH3, NT5C2, NUS1, OR13A1, OR4C6, OR51E1, OTUD6A, PFAS, PGLS, PKD2, PLS3, PLXNA1, POLR2A, POLR3A, PRADC1, PRSS58, PSMB7, PTPRZ1, RAB7A, RAPGEF2, RBBP7, RBM28, RFXANK, RHOG, RIC1, RNF167, RNF220, RPL15, RPL18, RPL6, RPS6KA1, RPS7, RREB1, RTL9, RTN4IP1, SEC14L1, SERPINB8, SH3TC2, SLC1A6, SLC25A1, SLC25A33, SLC25A39, SLC6A9, SLX1A, SMPD2, SOD2, SPAM1, STOM, TANC2, TARS3, TCEAL5, TIE1, TM9SF4, TMC2, TMC6, TMEM64, TNXB, TRAPPC11, TRPC4, TSHZ2, TTC27, TTI1, UQCC2, URB2, USP15, UTP18, VDAC2, VPS52, VWA8, YAF2, ZFP28, ZNF142, ZNF227, ZNF71, ZNF711, ZNF804A, ZNF879
